Paper: PMC4113246
Gene lists read by software from the paper's tables and supplementary files (Rummagene). Names were converted to human gene symbols, whatever the organism studied; row order is not kept.

Column: v1.xml-Table-TF_Gene
Genes (9): MEIS1 TBX5 HAND1 TBX20 TBX3 NKX2-5 NFIA PITX2 SOX5
